Source: Rummagene, which extracts columns of genes from supplementary tables. Genes are given as human symbols even where the study used another organism, and not in the table's order.

Genes (1160): A2M ABCA1 ABCA2 ABCA3 ABCA6 ABCA7 ABCA8 ABCA9 ABI3BP ACAN ACE ACE2 ACKR3 ACP2 ACP3 ACVR2A ADA2 ADAM10 ADAM12 ADAM15 ADAM17 ADAM19 ADAM22 ADAM28 ADAM8 ADAMDEC1 ADAMTS12 ADAMTS13 ADAMTS15 ADAMTS16 ADAMTS17 ADAMTS18 ADAMTS2 ADAMTS3 ADAMTS8 ADAMTS9 ADAMTSL1 ADAMTSL2 ADAMTSL3 ADAMTSL4 ADAMTSL5 ADGRA2 ADGRA3 ADGRB3 ADGRD1 ADGRE1 ADGRE3 ADGRF5 ADGRG6 ADGRG7 ADGRL2 ADGRL4 ADORA1 AEBP1 AFM AGA AGER AGRN AHSG ALCAM ALPL ALPP ANGPT1 ANGPT2 ANGPTL2 ANGPTL4 ANGPTL6 ANO1 ANO6 ANOS1 ANPEP ANTXR1 ANTXR2 AOC1 AOC3 APMAP APOB APOC4 APOD APOH APP AQP1 ARSD ASAH1 ASGR2 ASPH ASPN ATP1B1 ATP1B3 ATP6AP1 ATP6V0A1 ATRN AXL AZGP1 AZU1 B3GLCT B3GNT2 B4GALNT3 B4GALT3 B4GAT1 BACE1 BCAM BCHE BGN BMP3 BMPER BMPR2 BPIFB1 BPIFB2 BPNT2 BSG BST1 BST2 BTD BTN3A1 C1QA C1QTNF2 C1R C1RL C1S C2 C4A C4BPA C4BPB C7 C8A CACNA2D1 CACNA2D2 CADM1 CADM2 CADM3 CADM4 CALCRL CALR CALU CANT1 CASD1 CCDC80 CCN4 CD101 CD109 CD151 CD163 CD163L1 CD164 CD177 CD180 CD19 CD1A CD1B CD1C CD2 CD200 CD200R1 CD207 CD209 CD22 CD27 CD274 CD276 CD302 CD33 CD34 CD36 CD38 CD4 CD40 CD44 CD46 CD47 CD48 CD5 CD53 CD55 CD59 CD5L CD6 CD63 CD68 CD69 CD7 CD70 CD74 CD79A CD79B CD80 CD82 CDC50A CDC50B CDCP1 CDH13 CDH19 CDH2 CDH23 CDH5 CDH6 CEACAM1 CEACAM3 CEACAM5 CEACAM6 CEACAM7 CEACAM8 CELSR1 CELSR2 CEMIP CEMIP2 CEP135 CERS2 CERS5 CERS6 CES3 CETP CFB CFH CFHR1 CFHR3 CFI CHADL CHL1 CHRDL1 CHST11 CHST12 CHST14 CHST3 CHST6 CHST7 CHSY1 CILP CLCN2 CLDND1 CLEC12A CLEC14A CLEC1A CLEC1B CLEC4C CLEC4E CLEC5A CLMP CLN5 CLPTM1 CLU CMA1 CNMD CNNM2 CNNM3 CNNM4 CNPY3 CNTN1 CNTN3 CNTN4 COL12A1 COL14A1 COL16A1 COL21A1 COL26A1 COL5A3 COL6A1 COL6A2 COL6A3 COL6A5 COL6A6 COL7A1 COL9A1 COLEC12 COLGALT1 COMP CP CPA3 CPD CPE CPM CPQ CPVL CPXM1 CPXM2 CPZ CR1 CR2 CREG1 CRELD2 CRIM1 CRLF1 CRTAP CSF1R CSF2RA CSPG4 CST7 CTBS CTSA CTSB CTSC CTSD CTSF CTSG CTSH CTSK CTSL CTSO CXADR CXCL16 CYBB DAG1 DBH DCBLD1 DCBLD2 DCHS1 DCN DGCR2 DKK2 DKK3 DLL4 DMBT1 DNER DPEP1 DPP4 DSC2 DSEL DSG2 DSG3 ECE1 ECM1 EDIL3 EFEMP1 EFEMP2 EFNA1 EFNB1 EFNB2 EGFR ELANE ELAPOR2 EMID1 EMILIN1 EMILIN2 EMILIN3 EMP1 EMP3 ENPEP ENPP1 ENPP2 ENPP5 ENTPD1 ENTPD2 ENTPD7 EOGT EPCAM EPHA2 EPHA4 EPHB2 EPHB3 EPHB4 ERAP1 ERAP2 ERBB2 ERBB3 ERMAP ESAM EVA1C EXTL2 EXTL3 F11 F11R F13B F2 F2RL3 F3 F5 F8 FAM171A2 FAM174A FAM20A FAM20B FAM20C FAM234A FAM234B FAM3D FAP FAS FAT1 FAT3 FAT4 FBLN1 FBLN2 FBLN5 FBLN7 FBN1 FBN2 FBXO34 FCAR FCER1A FCGBP FCGR1A FCGRT FCN3 FCRL5 FCRL6 FGB FGFR1 FGFR3 FGFR4 FGFRL1 FGG FGL2 FJX1 FKBP10 FKBP14 FKBP9 FLRT2 FLRT3 FLT1 FLT4 FMOD FN1 FOLH1 FOLR1 FOLR3 FOXRED2 FRAS1 FREM2 FRRS1 FST FSTL1 FSTL3 FUCA1 FUCA2 FUT6 FZD1 FZD4 FZD5 GAA GAL3ST1 GALNT1 GALNT10 GALNT3 GALNT5 GASK1B GBA1 GCNT1 GCNT2 GCNT4 GDE1 GDF15 GFRA1 GFRA2 GGT1 GGT5 GGT7 GLA GLB1 GLB1L GLCE GLDN GLG1 GLMP GLTPD2 GNPTAB GNS GOLGB1 GOLM1 GOLM2 GP5 GPC1 GPC3 GPM6B GPNMB GPR107 GPR160 GPR171 GREM1 GRN GUSB GXYLT1 GXYLT2 GYPA GZMH GZMM HEG1 HFE HGF HGSNAT HHIP HLA-B HLA-C HLA-DMB HLA-DOB HLA-DPA1 HLA-DPB1 HLA-DQA1 HLA-DQB1 HLA-DQB2 HLA-DRA HLA-DRB1 HLA-DRB3 HLA-DRB5 HLA-E HLA-F HMCN1 HMCN2 HP HPN HPSE HPX HRG HS6ST2 HSP90B1 HSPA13 HSPG2 HYAL2 HYOU1 ICAM1 ICAM2 ICAM3 ICAM5 ICOSLG IDS IFNAR1 IFNAR2 IGDCC4 IGF1R IGF2R IGFBP3 IGFBPL1 IGSF10 IGSF3 IGSF6 IGSF8 IGSF9 IKBIP IL10RB IL17B IL17D IL17RA IL17RD IL18R1 IL1R1 IL1RN IL2RG IL33R IL4I1 IL4R IL6R IL6ST IL7R INHBC INHBE INSR ISLR ITFG1 ITGA1 ITGA11 ITGA2 ITGA3 ITGA5 ITGA6 ITGA7 ITGA8 ITGAE ITGAL ITGAM ITGAV ITGB1 ITGB2 ITGB3 ITGB4 ITGB5 ITGB6 ITGB8 ITGBL1 ITIH1 ITIH3 ITIH4 ITIH5 ITIH6 ITPR1 ITPR2 ITPR3 JAG1 JAM2 JAM3 JAML JCHAIN JKAMP KCNA3 KCNK3 KCNMB1 KDR KEL KERA KIAA0319 KIAA0319L KIRREL1 KIT KITLG KLK11 KLK13 KLKB1 KLRG1 KLRK1 KNG1 KREMEN1 L1CAM LAIR1 LAMA1 LAMA2 LAMA3 LAMA4 LAMA5 LAMB1 LAMB2 LAMB3 LAMC1 LAMC2 LAMC3 LAMP1 LAMP2 LAMP3 LARGE1 LARGE2 LAT LAYN LCN2 LDLR LEMD2 LEMD3 LEPR LFNG LGALS3BP LGI2 LGMN LGR4 LIF LIFR LILRA6 LILRB1 LILRB5 LIPA LMAN2 LMBRD1 LMF1 LNPEP LOX LOXL2 LOXL3 LPAR6 LPL LPO LRG1 LRIG1 LRP1 LRP10 LRP2 LRP4 LRP5 LRP6 LRPAP1 LRRC19 LSAMP LTBP1 LTBP2 LTBP3 LTBP4 LTBR LTF LUM LY6G6F LY75 LY9 LY96 LYPD3 LYVE1 M6PR MAMDC2 MAN1A1 MAN2A1 MAN2A2 MAN2B1 MARCO MASP1 MATN1 MATN4 MBTPS1 MBTPS2 MCAM MCEMP1 MCOLN1 MEGF6 MEGF8 MEGF9 MERTK MET MFAP4 MFAP5 MFGE8 MFNG MGAM MGAT4B MIA3 MICA MILR1 MINPP1 MME MMP1 MMP12 MMP23B MMP28 MMP8 MMRN1 MMRN2 MOXD1 MPEG1 MPO MPPE1 MPZ MPZL1 MPZL2 MRC1 MRC2 MRGPRF MSI2 MSLN MSR1 MST1R MUC13 MUC16 MUC2 MUC4 MUC5AC MUC5B MXRA5 MXRA8 NAALAD2 NAGA NAGLU NAGPA NAPSA NAXD NBL1 NCAM2 NCEH1 NCOR2 NCSTN NDST2 NECTIN1 NECTIN2 NECTIN3 NEGR1 NEO1 NEU1 NFASC NHLRC3 NID2 NLGN4X NOMO3 NOTCH1 NOTCH2 NPC1 NPR1 NPR3 NPTN NRCAM NRP1 NRP2 NRXN2 NT5E NTM NTN3 NTN4 NTRK2 NTRK3 NUP210 OGN OLFM1 OLFM2 OLFM3 OLFM4 OLFML1 OLFML2A OLFML2B OLFML3 ORM1 OSCAR OSMR OSTM1 P2RX1 P2RX4 P2RX7 P3H1 P3H4 P4HA1 P4HA2 P4HTM PACC1 PAMR1 PAPPA PARN PBXIP1 PCDH1 PCDH12 PCDH17 PCDH18 PCDH20 PCDH7 PCDH9 PCDHA10 PCDHA12 PCDHAC2 PCDHB8 PCDHGA9 PCDHGB3 PCDHGB4 PCDHGB5 PCDHGB6 PCDHGB7 PCDHGC3 PCSK2 PCSK5 PCYOX1 PDGFC PDGFRA PDGFRB PDGFRL PDIA3 PECAM1 PGAP1 PGAP6 PHEX PIEZO1 PIGR PIGS PIGT PILRA PIP PKD1 PKDCC PKHD1L1 PLA1A PLA2G10 PLA2G15 PLA2G2D PLAT PLAU PLAUR PLBD2 PLD3 PLD4 PLOD1 PLOD2 PLOD3 PLPP1 PLPP2 PLTP PLVAP PLXDC1 PLXDC2 PLXNA1 PLXNA2 PLXNA3 PLXNB1 PLXNB2 PLXNB3 PLXNC1 PLXND1 PODN PODXL PODXL2 POFUT1 POFUT3 POFUT4 POGLUT1 POGLUT3 POMK PON1 PON3 POSTN PPIB PPIC PPM1L PPT1 PRB4 PRCP PRELP PRF1 PRG2 PRG3 PRKCSH PRNP PROM1 PROM2 PRSS23 PRSS57 PRSS8 PSAP PTCH1 PTGDS PTGFRN PTK7 PTPRB PTPRC PTPRD PTPRF PTPRG PTPRH PTPRJ PTPRK PTPRM PTPRQ PTPRS PTPRU PTPRZ1 PVR PXDN QPCT QSOX1 QSOX2 RAMP3 RCN1 RCN3 RECK RET RHBDF2 RNASE1 RNASE2 RNASE3 RNASE6 RNASET2 RNF149 ROBO1 ROBO2 ROBO4 ROR1 ROR2 RPN2 RTN4RL2 RXYLT1 S100PBP SBSPON SCAP SCARA3 SCARA5 SCARB2 SCARF2 SCN1B SCN4B SCN7A SCUBE1 SCUBE3 SDC1 SDK1 SDK2 SEL1L SELE SELENOP SELL SELP SELPLG SEMA3A SEMA3C SEMA4A SEMA4C SEMA4D SEMA4G SEMA6A SEMA7A SERINC5 SERPINA1 SERPINA3 SERPINA4 SERPINA5 SERPINA6 SERPINA7 SERPINB7 SERPINC1 SERPIND1 SERPINE2 SERPINF1 SERPING1 SERPINI1 SEZ6L2 SFRP4 SFTA2 SFTPA1 SGCD SGSH SHBG SIAE SIDT2 SIGLEC1 SIGLEC14 SIGLEC16 SIGLEC5 SIGLEC6 SIGLEC7 SIGLEC8 SIGLEC9 SIL1 SIRPA SIRPB1 SLAMF1 SLAMF6 SLAMF7 SLC15A1 SLC15A2 SLC15A4 SLC1A4 SLC22A3 SLC22A4 SLC29A1 SLC2A1 SLC39A10 SLC39A14 SLC39A6 SLC3A2 SLC43A3 SLC44A2 SLC46A1 SLC5A1 SLC6A14 SLC7A1 SLC8B1 SLC9D1 SLCO2A1 SLCO4A1 SLIT2 SLIT3 SLITRK2 SLITRK6 SMG7 SMPDL3A SMPDL3B SNED1 SOD3 SORCS2 SORL1 SORT1 SOSTDC1 SPARCL1 SPINT1 SPINT2 SPOCK2 SPRING1 SSR1 SSR2 ST14 ST3GAL1 ST3GAL4 ST3GAL5 ST3GAL6 ST6GALNAC1 ST6GALNAC6 STAB1 STAB2 STIM1 STS SULF1 SULF2 SUMF1 SUMF2 SUN1 SUN2 SUSD1 SUSD2 SVEP1 SYPL1 TACSTD2 TAF8 TCN1 TCTN2 TEK TENM1 TENM2 TENM3 TF TFPI TFPI2 TFRC TGFB1 TGFB2 TGFBR1 TGOLN2 THBD THBS2 THBS3 THSD1 THSD4 THSD7A THY1 TIE1 TIMP1 TINAGL1 TLR1 TLR2 TLR3 TLR5 TLR8 TM2D3 TM9SF3 TM9SF4 TMED4 TMED9 TMEM106B TMEM131 TMEM132D TMEM179B TMEM181 TMEM248 TMEM59 TMEM62 TMEM87A TMPRSS2 TMX3 TNC TNFRSF10C TNFRSF11A TNFRSF11B TNFRSF19 TNFRSF1A TNFRSF21 TNFRSF4 TNR TNXB TPBG TPP1 TPSAB1 TPST1 TREM1 TRIL TRPC6 TSPAN1 TSPAN13 TSPAN15 TSPAN3 TSPAN6 TSPAN8 TTYH3 TXNDC15 TYRO3 UGGT1 UGGT2 UGT1A8 UNC5B UST VASN VCAM1 VCAN VEGFA VNN1 VNN2 VSIG10 VSIG10L VSIR VSTM4 VTN VWA1 VWF WFDC2 WFS1 WNT11 WNT2B WNT5B WSCD1 ZNF518A
Column: au4c00214_si_005.xlsx-Identified-Gene_name

Genes (681): A2M ABCA1 ABCA3 ABCA6 ABCA8 ABI3BP ACAN ACE ACP2 ADA2 ADAM10 ADAM15 ADAM17 ADAMTS16 ADAMTSL1 ADAMTSL2 ADAMTSL3 ADAMTSL4 ADGRF5 ADGRL2 ADGRL4 AEBP1 AFM AGA AGRN AHSG ALCAM ALPL ANGPTL2 ANGPTL4 ANO1 ANO6 ANPEP ANTXR1 ANTXR2 AOC3 APMAP APOB APOD APOH AQP1 ARSD ASAH1 ASPH ASPN ATP1B1 ATP1B3 ATP6AP1 ATP6V0A1 ATRN AXL AZGP1 AZU1 B3GNT2 BCAM BGN BMP3 BMPER BPIFB1 BPNT2 BSG BST1 BST2 BTD C1QA C1R C1RL C2 C4A C4BPA C4BPB C8A CACNA2D1 CACNA2D2 CADM1 CADM3 CALCRL CALU CANT1 CCDC80 CD101 CD109 CD151 CD163 CD163L1 CD200 CD200R1 CD276 CD302 CD33 CD34 CD36 CD38 CD4 CD40 CD44 CD46 CD47 CD48 CD5 CD59 CD5L CD6 CD63 CD68 CD69 CD74 CD82 CDC50A CDCP1 CDH13 CDH2 CDH5 CDH6 CEACAM1 CEACAM5 CEACAM6 CEACAM8 CELSR1 CEMIP2 CERS2 CERS6 CFB CFH CFHR1 CFI CHL1 CHRDL1 CHST3 CHST6 CHST7 CILP CLDND1 CLEC12A CLEC14A CLU CMA1 CNNM3 CNNM4 CNPY3 CNTN1 COL12A1 COL14A1 COL16A1 COL5A3 COL6A1 COL6A2 COL6A3 COL6A5 COL6A6 COL7A1 COLEC12 COLGALT1 CP CPA3 CPD CPM CPQ CPVL CPXM1 CPXM2 CPZ CR1 CR2 CREG1 CRELD2 CRIM1 CSF1R CSPG4 CST7 CTBS CTSB CTSC CTSD CTSF CTSG CTSH CTSL CXADR CYBB DBH DCN DKK2 DKK3 DMBT1 DPEP1 DPP4 DSC2 DSG2 ECE1 ECM1 EFEMP2 EFNB1 EFNB2 EGFR ELANE EMID1 EMILIN1 EMILIN2 EMP3 ENPEP ENPP1 ENTPD1 ENTPD2 EOGT EPHA2 EPHB2 EPHB3 EPHB4 ERAP2 ERBB2 ERBB3 ESAM F11 F11R F2 F3 FAM174A FAM20B FAM234A FAM3D FAP FAS FAT1 FAT3 FAT4 FBLN1 FBLN2 FBLN5 FBLN7 FBN1 FBN2 FCAR FCGBP FCGR1A FCGRT FCN3 FGB FGFR1 FGG FGL2 FKBP10 FMOD FN1 FOLH1 FOLR1 FRRS1 FST FSTL1 FSTL3 FUCA1 FUCA2 FZD1 GAA GALNT1 GALNT3 GALNT5 GBA1 GDF15 GGT1 GGT5 GGT7 GLA GLB1 GLCE GLG1 GLMP GNPTAB GNS GOLM1 GOLM2 GPC1 GPNMB GPR107 GRN GUSB GXYLT1 GZMH GZMM HEG1 HFE HGF HGSNAT HLA-B HLA-C HLA-DMB HLA-DPA1 HLA-DPB1 HLA-DQA1 HLA-DQB1 HLA-DRA HLA-DRB1 HLA-DRB3 HLA-DRB5 HLA-E HLA-F HMCN1 HMCN2 HP HPSE HPX HSP90B1 HSPG2 HYOU1 ICAM1 ICAM2 ICAM3 ICOSLG IDS IGF2R IGFBP3 IGSF10 IGSF3 IGSF6 IGSF8 IKBIP IL17RA IL18R1 IL1RN IL6ST IL7R INHBE INSR ISLR ITGA1 ITGA11 ITGA2 ITGA3 ITGA5 ITGA6 ITGA7 ITGA8 ITGAL ITGAM ITGAV ITGB1 ITGB2 ITGB4 ITGB5 ITGB6 ITIH4 ITIH5 ITPR1 ITPR2 JAM2 JAM3 JCHAIN KEL KIAA0319L KIRREL1 KITLG KLKB1 KNG1 LAIR1 LAMA2 LAMA3 LAMA4 LAMA5 LAMB1 LAMB2 LAMB3 LAMC1 LAMC2 LAMC3 LAMP1 LAMP2 LAMP3 LCN2 LDLR LEMD2 LEPR LGALS3BP LGMN LIFR LILRA6 LILRB1 LILRB5 LIPA LMAN2 LMBRD1 LNPEP LOX LOXL3 LPL LRG1 LRP1 LRPAP1 LSAMP LTBP1 LTBP2 LTBP3 LTBP4 LTF LUM LY75 LY96 M6PR MAMDC2 MAN1A1 MAN2A2 MAN2B1 MARCO MASP1 MCAM MCEMP1 MCOLN1 MEGF6 MERTK MET MFAP4 MFAP5 MFGE8 MFNG MGAM MIA3 MINPP1 MME MMP23B MMP28 MMRN1 MMRN2 MOXD1 MPEG1 MPO MPPE1 MPZ MPZL1 MPZL2 MRC1 MRC2 MRGPRF MSLN MSR1 MST1R MUC16 MUC4 MUC5AC MUC5B MXRA5 MXRA8 NAGA NAGLU NAPSA NCAM2 NCEH1 NCSTN NECTIN1 NECTIN2 NEGR1 NEO1 NFASC NHLRC3 NID2 NOMO3 NOTCH2 NPC1 NPR3 NPTN NRCAM NRP1 NRP2 NT5E NTN4 OGN OLFM4 OLFML1 OLFML3 ORM1 OSCAR OSMR P2RX4 P2RX7 P3H1 P4HA1 P4HA2 P4HTM PAMR1 PAPPA PARN PBXIP1 PCDH1 PCDH12 PCDH17 PCDH7 PCDHGC3 PCSK5 PCYOX1 PDGFC PDGFRA PDGFRB PDGFRL PDIA3 PECAM1 PGAP1 PIEZO1 PIGR PIGS PIGT PLA2G15 PLAT PLAU PLBD2 PLD3 PLOD1 PLOD3 PLPP1 PLTP PLVAP PLXDC1 PLXDC2 PLXNA1 PLXNA2 PLXNB1 PLXNB2 PLXNC1 PODN PODXL POFUT1 POFUT4 POGLUT1 POGLUT3 POMK PON1 POSTN PPIB PPT1 PRCP PRELP PRF1 PRG3 PRKCSH PRNP PRSS23 PRSS57 PSAP PTGDS PTGFRN PTK7 PTPRB PTPRC PTPRF PTPRG PTPRJ PTPRK PTPRM PTPRS PVR QPCT QSOX1 QSOX2 RCN1 RCN3 RNASE1 RNASE6 RNASET2 RNF149 ROBO1 ROBO2 ROBO4 ROR1 ROR2 RPN2 SBSPON SCAP SCARA5 SCARB2 SCUBE1 SDK1 SDK2 SELENOP SELL SELP SEMA3C SEMA4A SEMA4C SERPINA1 SERPINA3 SERPINA4 SERPINA5 SERPINA6 SERPINA7 SERPINC1 SERPIND1 SERPINE2 SERPINF1 SERPING1 SERPINI1 SEZ6L2 SFTPA1 SGSH SIAE SIDT2 SIGLEC1 SIGLEC16 SIGLEC5 SIGLEC7 SIL1 SIRPA SLC15A4 SLC29A1 SLC2A1 SLC39A14 SLC39A6 SLC3A2 SLC44A2 SLC6A14 SLCO2A1 SLIT2 SLIT3 SMG7 SMPDL3A SMPDL3B SNED1 SOD3 SORL1 SORT1 SPARCL1 SPOCK2 ST3GAL1 ST6GALNAC1 STAB1 STS SULF1 SUMF1 SUMF2 SUN1 SUN2 SUSD2 SVEP1 SYPL1 TACSTD2 TF TFPI TFPI2 TFRC TGFBR1 TGOLN2 THBD THBS2 THBS3 THSD4 THY1 TIE1 TIMP1 TINAGL1 TLR3 TLR8 TM9SF3 TMED4 TMED9 TMEM106B TMEM179B TMEM62 TMEM87A TMX3 TNC TNXB TPBG TPP1 TPSAB1 TREM1 TSPAN15 TSPAN3 TSPAN6 TSPAN8 TXNDC15 UGGT1 UGGT2 VASN VCAM1 VCAN VNN1 VNN2 VSIR VTN VWF WFDC2 WFS1 WNT11 WNT2B WNT5B
Column: au4c00214_si_005.xlsx-Quantified_normalized-Gene_name

Genes (151): ABCA8 ABI3BP ACP2 ADAM17 ADAMTSL4 ALCAM ALPL ANPEP AQP1 B3GNT2 BCAM BPNT2 CACNA2D1 CACNA2D2 CADM1 CD101 CD163 CD163L1 CD276 CD34 CD38 CD47 CD5 CD74 CDCP1 CEACAM6 CHL1 CHST7 CLEC12A CLU COL12A1 COL6A3 COL6A6 COLEC12 CP CPD CPM CR1 CR2 CRELD2 CXADR DSG2 ECE1 EGFR EMID1 EMILIN2 ENTPD1 ERBB3 ESAM FAM3D FAP FAS FBN2 FCGBP FCGR1A FSTL1 FUCA1 GAA GALNT5 GGT1 GNPTAB GPNMB GPR107 HPX HSP90B1 HSPG2 ICAM1 ICAM2 IDS IGF2R IGSF3 IKBIP IL18R1 INSR ITGA3 ITGA5 ITGAV ITGB1 ITGB5 ITPR1 KIAA0319L LAIR1 LAMA4 LAMA5 LAMB2 LAMB3 LAMC1 LAMC3 LGALS3BP LNPEP LOXL3 LRP1 LTBP3 LTBP4 LTF LY75 MARCO MET MFGE8 MIA3 MMRN2 MRC1 MRC2 MSLN MUC4 MXRA5 NAGA NAGLU NRCAM NRP1 PBXIP1 PDIA3 PECAM1 PGAP1 PLOD3 PLTP PLXDC2 PLXNA1 PLXNC1 PSAP PTK7 PTPRC PTPRF ROR2 SDK2 SERPINA1 SIGLEC1 SIGLEC5 SLC3A2 SLC44A2 SMPDL3B SNED1 SORL1 STS SUSD2 SYPL1 TFPI TIMP1 TLR3 TLR8 TM9SF3 TNC TNXB TPBG TSPAN15 TSPAN3 TXNDC15 VTN VWF WFDC2 WNT11
Column: au4c00214_si_006.xlsx-Sheet1-Gene_name

Genes (12): EGFR ERBB3 HSP90B1 INSR ITGA5 ITGAV ITGB1 LAMA5 LAMC1 MET VTN VWF
Column: au4c00214_si_007.xlsx-Sheet1-Gene_name

Paper: PMC11134376 (part 2 of 2)
